Paper: PMC3278417
Gene lists read by software from the paper's tables and supplementary files (Rummagene). Names were converted to human gene symbols, whatever the organism studied; row order is not kept.

Column: pone.0029998.s003.xlsx-Sheet1-Unnamed_3
Caption: of the oocyst time-point comparisons were generated and are provided as a supplemental table (**Table S3**)  Lists of the top 30 significant genes (p<0.05) in each of the oocyst time point comparisons, listed in order of genes with the largest fold-change in mean expression level in each direction, up or down. (XLSX)  Click here for additional data file
Genes (30): CD46, CD59, CD9, FAU, IGF2, MICOS13, RPL12, RPL13, RPL18, RPL24, RPL26, RPL27A, RPL28, RPL29, RPL32, RPL37, RPL39, RPL7, RPL9, RPS13, RPS15, RPS16, RPS17, RPS18, RPS19, RPS20, RPS24, RPS27, RPS3, UBA52
